Paper: PMC13647299
Gene lists read by software from the paper's tables and supplementary files (Rummagene). Names were converted to human gene symbols, whatever the organism studied; row order is not kept.

Column: v1.xml-Table_1-Hospital_day
Genes (5): HDAC10, HDAC5, HDAC6, HDAC8, HDAC9
